Paper: PMC5603675
Source: Rummagene, which extracts columns of genes from supplementary tables. Genes are given as human symbols even where the study used another organism, and not in the table's order.

Column: Table4.DOCX-0-Brain_Region
Caption: As illustrated in Figure 2 and Table **S4**  Main effects of MGPS on NAFC networks in all subjects. MGPS, multilocus genetic profiles scores. NAFC, nucleus accumbens functional connectivity; BA, Brodmann's area; MNI, Montreal Neurological Institute space; L, left; R, right; B, bilateral; INS, insular lobe; IFG, inferior frontal gyrus; FFA, fusiform area; HPO, hypothalamus; MTG, middle temporal gyrus; MOG, middle occipital gyrus; LG, lingual gyrus; SPG, superior parietal gyrus; PoC, postcentral cortex  Click here for additional data file
Genes (5): IFNG, PRSS3, INS, IFT122, GFER
